Paper: PMC11667180
Source: Rummagene, which extracts columns of genes from supplementary tables. Genes are given as human symbols even where the study used another organism, and not in the table's order.

Column: mmc1.pdf-4-Unnamed_0
Genes (6): SYTL2 CD46 YME1L1 MICOS13 APOO HSPD1

Column: mmc1.pdf-5-Unnamed_0
Genes (5): MICOS13 APOO SYTL2 OMA1 CD46

Column: mmc2.xlsx-LFQ_Statistics-Unnamed_2
Genes (97): HSPA9 DHX38 RPS20 AK2 RPL38 FKBP8 SLC25A5 DNAJC11 TOMM6 MTX2 HIP1R H3C15 PRSS3 SYNCRIP RPL27A CKAP4 RPL22 PPFIBP1 MYH9 HNRNPH1 MRPS12 TACC1 MATR3 RPL3 MRM3 HSD17B10 ALYREF TRMT1 AKAP1 TSFM CHCHD6 LMNB1 RPS15 RPL7 SERPINB12 TMEM214 C1QBP VDAC1 STOML2 ENAH DAZAP1 SCO2 APOOL OPA1 HNRNPA1 HNRNPK RPS18 APOO TOMM5 RPL6 MRPS6 PRDX1 PARP1 H4C1 TOMM7 HSPA5 RPS25 RPLP1 MICOS13 GRN RPL29 RPL15 HSPD1 HNRNPA3 SNRPD1 PKP1 CHCHD3 HNRNPUL1 NONO VASP CCDC127 KPRP HNRNPL CFL1 U2AF2 IMMT RPS5 ATP5F1B CCT7 JUP COLGALT1 MRPS9 HNRNPU RPL27 DSP VDAC2 HNRNPA2B1 RPL7A SAMM50 HNRNPC HNRNPH3 HNRNPD TBC1D10C H3C1 RPL11 AFDN GPD2
